Paper: PMC3743425
Source: Rummagene, which extracts columns of genes from supplementary tables. Genes are given as human symbols even where the study used another organism, and not in the table's order.

Column: v1.xml-Table_1-Gene
Genes (16): MANF, IL6, THBS1, HYOU1, CXCL10, CXCL8, TGFB2, CXCL3, PDGFA, VEGFA, NGF, FGF2, VEGFB, NRG1, CCN2, CXCL14
